Paper: PMC7985145
Source: Rummagene, which extracts columns of genes from supplementary tables. Genes are given as human symbols even where the study used another organism, and not in the table's order.

Column: 41598_2021_Article_86131.nxml--Gene
Caption: Of all 61 study patients, 1**4**  Tissue expression pattern and biological function in ASD-DD/ID associated genesKDM5CBRAFKIF1AGABRB3UBE3AMAGEL2RAI1ATPAF2ALDH3A2IQSEC2KMT2AMECP2SONDYRK1A
Genes (14): ALDH3A2 ATPAF2 BRAF DYRK1A GABRB3 IQSEC2 KDM5C KIF1A KMT2A MAGEL2 MECP2 RAI1 SON UBE3A

Column: 41598_2021_86131_MOESM1_ESM.docx-1-OMIM
Caption: In **1**  Supplementary Tables
Genes (17): ANKRD11 BRAF BRPF1 COQ4 DYRK1A GFM1 GNAO1 IQSEC2 KCNQ2 KDM5C KIF1A KMT2A MECP2 MED12 SLC16A2 SON TRIO
